Paper: PMC5921262
Source: Rummagene, which extracts columns of genes from supplementary tables. Genes are given as human symbols even where the study used another organism, and not in the table's order.

Column: 13045_2018_602_MOESM1_ESM.xlsx-Client_proteins_of_Hsp90-Cdc37-Dataset_name_Client_proteins_of_Hsp90-Cdc37; 13045_2018_602_MOESM1_ESM.xlsx-Client_proteins_of_Hsp90-Cdc37-Unnamed_3
Caption: Cdc37, first identified as a cell cycle protein in **1**  The sup. Excel file for the comprehensive analysis of Hsp90-Cdc37’s client proteins. Comprehensive Analysis of Hsp90-Cdc37’s client proteins by using FunRich tool. (XLSX 313 kb)
Genes (267): DYRK1B PRKCE FGFR1 BLK RPS6KA6 CDK2 NPR2 PRKCB CHEK1 PDPK1 ZNF610 MAPT PKMYT1 BMPR1A PRKAA2 FYN CDK18 MAPK13 TUT1 GRK2 PRKACG TTK PDIK1L EPHB6 RPS6KA2 RPS6KA3 TESK1 CSNK1D FLT3 ABL1 PRKD2 ACVR1 SIK1 ITK STK38L TIE1 FER MAP3K9 STK16 TBK1 IRAK2 EIF2AK1 RPS6KA4 CDK6 TSSK1B NOC4L ZNF587 MYO3B EPHB1 STK36 AKT3 MAP3K6 BRAF CSF1R CDK1 TNK2 MAP3K7 UHMK1 MERTK GRK6 NTRK1 STK32A STK32B AKT2 EPHA4 CDK14 ZAP70 DAPK2 TYK2 ELK3 CAMKK1 CLK3 PRKACA MAST2 AXL DDR1 PRKD1 FGFR3 BMP2K LYN MOS MAPK3 EGFR ULK1 MAPK14 HASPIN ZNF334 MEF2B PKN2 MAP3K11 MUSK MAP4K1 GRK7 FASTK STK33 CAMK1G TNNI3K DMPK SGK3 MATK CDK20 AR KIT RPS6KC1 PTK6 PRKCA STYK1 DDR2 ZBTB40 BTK MAP3K15 PHKG2 FLT4 RIPK1 NLK TP53RK EIF2AK2 FGR CAMK2G OCA2 IKBKB PITX2 TESK2 TSSK3 CLK2 MYLK4 PDGFRB PAK5 TAOK3 EPHA2 CDK11A NEK11 SRC LIMK2 DUS3L INSRR CAMK2D CDK15 TYRO3 MYLK2 CSNK2A1 ERBB4 ZNF843 CDC25C ACVR1B DYRK1A PRKX MAP3K8 TGFBR2 PRKCZ ACVR2B SLK DYRK4 MAPK4 RAF1 AURKB DAPK3 IRAK3 RYK IGF1R VSX2 PIM1 MAP2K7 MAP2K5 DAPK1 CDC7 CDK9 LRRK2 SGK2 CAMK4 DYRK2 STK11 RPS6KA5 RIPK2 KSR1 MINK1 LMX1B PTK2B MAP3K2 TSSK6 AURKC PIM2 FES MAP3K12 CDK11B DCLK2 MAP3K14 TNK1 TARDBP CAMKV BMX AKT1 ERBB3 PAK6 LIMK1 NRBP1 CHUK HCK CAMKK2 ALK PSKH1 PRKCG NTRK3 MAP3K1 CDK17 MAP4K4 NTRK2 RPS6KA1 ZNF569 CDK19 NEK8 JAK1 MAP2K6 MAP3K3 NR3C1 ROR2 CDK10 STK32C PINK1 CAMK2B PTK2 CDKL4 ARAF ACVR1C STK38 DPF1 NEK9 MAP4K2 FRK VAV3 GSK3A PRKCH RIPK3 RET PSKH2 GRK4 TSSK2 ERBB2 PASK AMHR2 TGFBR1 HIPK4 MAP3K5 STK3 ULK2 MYLK3 ZGPAT CILK1 CDK4 MRPL28 IRAK1 KSR2 EPHA10 GTF2F1 PDGFRA ERN1 EPHA1 YES1 WNK4 PRKCQ MAPK7 PRKG2 PKN1 DSTYK LCK CAMK2A PIM3

Column: 13045_2018_602_MOESM1_ESM.xlsx-Transcription_factor-Analysis_Transcription_factor
Genes (189): E4F1 HERPUD1 POU2F1 SPDEF EOMES ONECUT1 FOXJ2 NR1H3 NOBOX POU6F1 PATZ1 RXRA HOXA10 DBX2 JUN LHX3 HOXC9 ZBTB14 ESRRA ESR1 NR6A1 GFI1 MAFB BACH1 PBX1 TFAP2A IRF1 PAX7 HNF1A RBPJ EGR1 POU3F2 NR5A1 FOSB HOXA3 PLAU NHLH1 DMBX1 CDX2 PDX1 PAX4 HOXB6 PHOX2A DLX3 PITX3 CTCF ALX1 FOXA1 PPARA RFX1 TCF3 NR4A2 ISX ATF4 ATF6 YY1 CREB1 MYC CRX ELF1 PPARG NKX6-1 HOXB13 ISL2 ATF1 SP4 NKX1-1 TCF12 GLI1 ZBTB18 BSX ITGAL GSC DBX1 HOXD8 PAX6 MEIS2 RORA ZEB1 HOXA9 MAF EHF VSX2 LHX4 POU4F3 SMAD1 ESR2 ELF2 KLF7 CUX1 SP1 NKX3-1 HOXA7 GBX1 DLX5 EN1 SOX1 HOXA5 FOXO1 GBX2 VAX2 RREB1 LMO2 FOXC1 MEF2A NANOG BARHL1 ARID3A ATF3 PAX5 HOXB4 SOAT1 REST ESX1 HOXA13 NKX2-1 HOXB9 ARNT SRF POU3F4 TAL1 PITX1 RUNX2 HSF1 DLX2 MSX2 PLAGL1 GATA1 EBF1 RARA SPI1 CEBPB ASCL2 HNF4A HOXB8 ETS1 GABPA ZIC1 TEAD1 OTX2 BACH2 JUND POU5F1 TLX2 FOXK1 FEV NR5A2 HOXB3 NFE2 ELK1 CEBPD E2F1 ZNF513 JDP2 TBXT TGIF1 TFAP4 RAB40B BARX1 FOXD3 MYF5 ELF5 PRRX2 NRF1 JUNB SF1 TBX5 LHX8 NFIC OTX1 ELF3 PRRX1 POU3F3 STAT1 FOS HOXC6 NFYA MNX1 ZNF143 MSX1 WT1 MAFK HOXB7 INSM1 HMX1 ETV7 HENMT1 FOXD1 GUCY2D

Column: 13045_2018_Article_602.nxml--Protein_name
Caption: Cdc37, first identified as a cell cycle protein in **1**  The core client proteins. The 29 client proteins formed at least 10 pairs in the PPI networkSRCEGFRFYNRAF1AKT1MAPK3MAPK14PTK2IKBKBTGFBR1LYNPRKCZPDPK1CHUKMAP3K7BTKABL1MAP3K5LCKPTK2BPRKACAIRAK1JAK1CDK1PDGFRBMAP3K3KITARGSK3A
Genes (24): AR PDK1 PTK2B EGFR MAP3K7 MAP3K5 FYN AKT1 CDK1 JAK1 PRKACA SRC BTK PRKCZ RAF1 LCK TGFBR1 MAP3K3 IRAK1 KIT PDGFRB PTK2 LYN MAPK3

Column: 13045_2018_Article_602.nxml--Gene_symbol
Genes (29): CDK1 BTK FYN ABL1 AKT1 MAP3K7 EGFR PRKACA LYN PRKCZ MAP3K5 PTK2 MAPK14 MAPK3 CHUK PDGFRB GSK3A PDPK1 PTK2B SRC TGFBR1 JAK1 IKBKB AR RAF1 MAP3K3 LCK IRAK1 KIT
